Paper: PMC9018127
Source: Rummagene, which extracts columns of genes from supplementary tables. Genes are given as human symbols even where the study used another organism, and not in the table's order.

Column: v1.xml-Extended_Data_Table_1-TF
Genes (66): BARX1 BSX CREB1 CREB3L1 CTCF DMRT3 E2F8 EBF1 ELF5 EMX1 EMX2 ESR1 EVX1 EVX2 FEV FOXA1 FOXC2 FOXP1 GATA3 GCM1 GSC2 HNF4A HNF4G HOXA2 HOXB2 HOXB3 IRF1 IRF2 LBX1 MYF6 NEUROD2 NEUROG2 NFAT5 NFATC1 NFATC2 NFATC3 NFIA NFIX NFKB1 NFKB2 NR2F1 PAX5 PLAG1 POU1F1 POU2F1 POU2F2 POU3F1 POU3F2 POU3F3 POU3F4 POU5F1B POU6F2 REL RELA RORA SOX9 SP1 SREBF1 TEAD1 TFAP2A TFAP2B TFAP2C VAX1 VAX2 VSX1 VSX2
